Paper: PMC9794394
Source: Rummagene, which extracts columns of genes from supplementary tables. Genes are given as human symbols even where the study used another organism, and not in the table's order.

Column: mmc3.xlsx-229E_confidence_list-Unnamed_3
Caption: nsp1, 8 to MERS nsp1, 21 to SARS1 nsp1, and 9 to SARS2 nsp1 (**Table S2**)  Table S2. List of mass spectrometry high-confidence hits by nsp1, related to Figure 4B
Genes (83): NCLN, RPL6, RAB6A, PTPN1, TM9SF3, DERL1, TM9SF2, CAD, ATP13A1, LUC7L2, SLC25A5, PHGDH, LMAN1, ESYT1, CYC1, RPS8, RPS25, HSPA9, CYB5B, RPL36A, STT3A, DPM3, AGL, TUBB2B, EEF1G, PIGK, HSPA1B, ALG6, BSG, SCARB2, TMEM167A, ERLIN2, TCP1, CISD2, TECR, SLC25A6, SEC63, SPCS3, TFRC, VDAC2, LCLAT1, C1orf35, SREK1IP1, COX7A2, NDUFS1, NONO, PIGT, EEF2, STX7, RPS23, COPA, SDHA, RAB11A, TMEM43, TM9SF4, DDRGK1, CD276, STOML2, DARS1, RPL18, TMPO, CCDC47, VAPA, BRI3BP, PIGS, UFL1, VDAC1, CCT3, FLNA, TMED10, BCAP31, GAPDH, STX12, CMBL, RPS18, MT-CO2, SLC25A11, SLC3A2, MAGT1, RAB1A, RPN2, RBM39, TAB1

Column: mmc3.xlsx-229E_confidence_list-Unnamed_8
Caption: nsp1, 8 to MERS nsp1, 21 to SARS1 nsp1, and 9 to SARS2 nsp1 (**Table S2**)  Table S2. List of mass spectrometry high-confidence hits by nsp1, related to Figure 4B
Genes (12): IKBIP, RPL31, PHB1, U2AF2, PEX11B, RPS3, LMAN2, RAB11A, TUBA1B, LUC7L2, SURF4, RAB7A

Column: mmc3.xlsx-229E_confidence_list-Unnamed_13
Caption: nsp1, 8 to MERS nsp1, 21 to SARS1 nsp1, and 9 to SARS2 nsp1 (**Table S2**)  Table S2. List of mass spectrometry high-confidence hits by nsp1, related to Figure 4B
Genes (31): UQCRC2, STT3B, CFL1, SPCS2, RPL31, SLC25A24, PRDX6, SPINDOC, LBR, ATP5F1A, HNRNPK, RPS18, RAB10, RPS25, EMC2, FAF2, RPS5, SF3B3, NSF, ACTB, VDAC1, SLC29A1, RPL6, LUC7L2, SLC1A5, DERL1, DHCR7, RIOK1, PGRMC1, DAD1, POR

Column: mmc3.xlsx-229E_confidence_list-Unnamed_18
Caption: nsp1, 8 to MERS nsp1, 21 to SARS1 nsp1, and 9 to SARS2 nsp1 (**Table S2**)  Table S2. List of mass spectrometry high-confidence hits by nsp1, related to Figure 4B
Genes (19): HSPA9, EIF4B, GSTP1, NUCLEOLIN, ESYT1, RAB6A, ACTB, PRDX1, SLC3A2, AGL, ATP1A1, EEF2, TFRC, KCTD17, EMC2, CKAP4, RAB11B, SLC1A5, RPL6
